Paper: PMC9673457
Gene lists read by software from the paper's tables and supplementary files (Rummagene). Names were converted to human gene symbols, whatever the organism studied; row order is not kept.

Column: 12967_2022_3735_MOESM5_ESM.xlsx-immu_gene_by_symbol-SYMBOL
Caption: Additional file 5: Table S5. Immunity genes with differential promoter coverage in all trisomic pregnant women
Genes (30): ACVR1C, ADAR, ADRB1, BCL3, BMP2, BMPR1B, CALCRL, CCN2, CDH1, CYLD, HSP90AA1, IFNGR2, IGF1R, IL15RA, KIR2DS4, KLRC3, MAP3K8, MYDGF, NFATC1, NR3C2, RBP1, SBDS, SEMA3F, SEMA5B, SP1, TAFA5, TGFBR1, TNFRSF12A, UNC93B1, VEGFA
